Paper: PMC9413708
Gene lists read by software from the paper's tables and supplementary files (Rummagene). Names were converted to human gene symbols, whatever the organism studied; row order is not kept.

Column: ExtendedDataTable4.xlsx-Sheet1-Validated_Twice
Caption: 66.7% of the selected screen hits were validated in both sets of independent experiments (**Extended data Table 4**)
Genes (20): ATP6V0D1, CAB39, CHMP6, CUL1, DAZAP2, DPAGT1, KLF5, MED12, P4HB, PAXIP1, PDCD10, PDCD6IP, SERINC3, SLC44A1, SMC3, SRSF7, TADA1, UFD1, VTA1, WAPL

Column: ExtendedDataTable4.xlsx-Sheet1-Validated_Once
Caption: 66.7% of the selected screen hits were validated in both sets of independent experiments (**Extended data Table 4**)
Genes (5): ARNT, COP1, NEK7, SNF8, VPS4A

Column: ExtendedDataTable4.xlsx-Sheet1-Not_Validated
Caption: 66.7% of the selected screen hits were validated in both sets of independent experiments (**Extended data Table 4**)
Genes (5): AP2B1, NOC2L, POLE, RBBP6, ZGRF1

Column: ExtendedDataTable1.xlsx-Enriched_p0_05_lfc_0_5-Gene_Symbol
Caption: and 84 depleted genes and named them as pro-viral hits and anti-viral hits, respectively (**Extended Data Tables 1**)
Genes (63): ACE2, ACTR2, ACTR3, ALG2, ANKLE2, AP1M1, ARL1, ATP6AP1, ATP6V0C, ATP6V0D1, ATP6V1A, ATP6V1B2, ATP6V1D, ATP6V1E1, CCDC22, CCDC93, CERS2, CERS3, CRLF3, CSNK2B, CTSL, CUL1, CUL5, DDX46, DKC1, DPAGT1, DPH6, EOGT, GNPTAB, GTF2F2, HSD17B11, ISG20L2, KRTAP25-1, LRPPRC, NAGPA, NPC1, NUP54, OR8H2, PPIG, RAB7A, RPL24, RPN2, RSRP1, SBNO1, SNX14, SNX27, SRSF7, STX12, SUGT1, TJP1, TMEM165, TMEM41B, TOB1, TOP1, VAC14, VPS11, VPS29, VPS35, VPS39, ZC3H8, ZCCHC17, ZFP14, ZNF639

Column: ExtendedDataTable2.xlsx-Depleted_p0_05_lfc_-0_5-Gene_Symbol
Caption: we determined the fold change (FC) in gRNA frequencies in cells with and without SARS-CoV-**2**
Genes (84): ANAPC7, ANLN, AP2B1, AP2S1, ARNT, ASPN, BTAF1, CAB39, CCDC154, CHMP3, CHMP4B, CHMP6, CLTB, COP1, COPS2, CSDE1, CYLC1, DAZAP2, DDX10, EPG5, EXOC3L2, EXT1, GCNT3, GDAP2, HAX1, IFT54, KLF5, LY6E, MAU2, MED12, MYC, NBR1, NEK7, NOC2L, NOL9, NPPA, OR2A5, OR2AT4, OR4P4, OR5T1, P4HB, PAXIP1, PDCD10, PDCD6IP, POLE, POLR2A, PSMB4, PSMD7, PTCD2, RACGAP1, RAD21, RBBP6, RFESD, RPLP1, SERINC3, SERPINB1, SGF29, SLC38A11, SLC44A1, SMC1A, SMC3, SNF8, SPATA2L, TADA1, TAF6L, TAF7L, TFAP4, TRAF2, TRMT10C, TRRAP, TSG101, UBE2W, UFD1, USP47, VPS25, VPS28, VPS36, VPS4A, VTA1, WAPL, WDR48, ZGRF1, ZNF567, ZNF585A

Column: ExtendedDataTable5.xlsx-Extended_Data_Table_5-Unnamed_0
Caption: Addgene as previously described20. The forward sequences of dsDNA fragments were listed in the **extended data table 5**
Genes (30): AP2B1, ARNT, ATP6V0D1, CAB39, CHMP6, COP1, CUL1, DAZAP2, DPAGT1, KLF5, MED12, NEK7, NOC2L, P4HB, PAXIP1, PDCD10, PDCD6IP, POLE, RBBP6, SERINC3, SLC44A1, SMC3, SNF8, SRSF7, TADA1, UFD1, VPS4A, VTA1, WAPL, ZGRF1
